Paper: PMC7002450
Source: Rummagene, which extracts columns of genes from supplementary tables. Genes are given as human symbols even where the study used another organism, and not in the table's order.

Column: 41467_2020_14407_MOESM4_ESM.xlsx-Supplamentary_Data_1-Supplementary_table_1_Positive_Enrichment_and__k_for_293_genes
Caption: processes that are most keenly affected by tumor progression, we analyzed a list of **1**  Supplementary Data 1
Genes (293): A2ML1 ABCB11 ABCC12 ACAN ADAMTS2 ADAMTSL1 ADCY5 ADCY8 ADGB AFF2 AHNAK2 AKAP6 ALPK2 AMER3 ANKRD31 APC APOB ARFGEF1 ARID1B ARMCX4 ASTN1 ASXL3 ATM ATP10B ATP8A2 ATRX BCL2 BDP1 BSN C3 CACNA1A CACNA1S CACNA2D1 CAMTA1 CARD11 CASR CCDC141 CCDC88A CD163 CDH23 CELSR2 CENPE CEP290 CEP295 CFAP46 CFAP47 CFAP65 CFH CHD5 CHD6 CHD7 CHD9 CNOT1 CNTN6 COL14A1 COL1A1 COL4A1 COL4A2 COL4A5 COL6A2 COL6A6 CPS1 CSMD3 CSPG4 CUBN CUX2 DLGAP2 DMXL1 DMXL2 DNAH1 DNAH10 DNAH11 DNAH12 DNAH14 DNAH17 DNAH2 DNAH8 DNHD1 DPP6 DSCAML1 DSG4 DYSF EFCAB6 EGFLAM EML6 EP300 EP400 EPB41L3 EPHB1 F8 FAM186A FAT1 FAT2 FAT4 FBLN2 FBN3 FCGBP FCRL5 FER1L6 FLG FLRT2 FMN2 FN1 FREM1 FREM2 FRMPD1 FRMPD2 FSIP2 GALNT17 GOLGB1 GREB1 GRID1 GRIK2 GRIN3A GRM6 GTF3C1 HDAC9 HEPH HIVEP1 HRNR HUWE1 IGF2R IGLL5 IGSF10 INTS1 ITGA8 ITGAX ITIH6 ITPR1 JAKMIP1 KALRN KANSL1 KCNB1 KCND2 KCNH5 KCNT2 KIAA0825 KIF1A KIF21B KMT2B KNDC1 LCT LRP1 LRRIQ1 LRRK1 LYST MAGEC1 MED12 MKRN3 MME MORC1 MTUS2 MYC MYH1 MYH10 MYH13 MYH8 MYO10 MYO3A MYO3B MYO9A MYOCD NALCN NAV3 NBAS NBEA NBEAL2 NCAM1 NCOR1 NCOR2 NEXMIF NF1 NFATC1 NLRP12 NLRP3 NLRP4 NLRP7 NLRP8 NOTCH3 NPHS1 NRG1 NRK NSD1 NUP205 NUP210 OBSL1 ODAD2 PATJ PBRM1 PCDH10 PCDH17 PCDHA3 PCDHGA1 PCDHGA4 PCDHGA6 PCF11 PCNX2 PHLDB2 PIK3CA PKHD1L1 PLCB1 PLCE1 PLXNA1 PLXNA3 PLXNB1 POM121L2 PRDM9 PRKDC PRRC2B PRRC2C PTPRC PTPRN2 PXDN PZP RADIL RALGAPA2 RASGRF1 REV3L RFX6 RGS22 RGS7 RIMBP2 RIMS2 RNF17 RNF213 RP1 RP1L1 RYR1 SACS SALL1 SALL3 SCN4A SCN7A SCN8A SF3B1 SGK1 SHANK2 SLC12A5 SLITRK1 SLITRK2 SMAD4 SMARCA4 SMCHD1 SOCS1 SON SORCS3 SPEN SPTB SPTBN1 SPTBN4 SRRM4 SUCO SYNE2 SZT2 TCF20 TENM1 TENM2 TMPRSS15 TNC TNRC18 TNRC6B TOPAZ1 TP53 TRIO TRIOBP TRIP12 TRPA1 TRPS1 TSPOAP1 TTC6 UBR4 UBR5 UMODL1 UNC5D VCAN VPS13A VPS13B WDFY3 WDFY4 WDR49 WNK1 WNK3 XDH ZBBX ZDBF2 ZFHX3 ZFHX4 ZFPM2 ZNF423 ZNF462 ZNF536 ZNF729 ZZEF1
